Paper: PMC11848486
Source: Rummagene, which extracts columns of genes from supplementary tables. Genes are given as human symbols even where the study used another organism, and not in the table's order.

Column: mmc1.pdf-1-RASGRP3
Genes (20): MT-ND3, PHF5A, HDAC3, EIF3L, MT-CO3, FFAR4, PPIA, RPS3, MBLAC1, OTULINL, GPBP1L1, RPL7, ZBTB24, ABI1, ATP5PD, GBP2, ITGB7, ARSB, HP1BP3, PHF21B

Column: mmc1.pdf-1-ALDOA
Genes (21): PFKL, ALDH3A2, PGAM1, HK2, PFKFB2, ADH5, HK3, PGM1, ALDH1B1, HK1, PFKFB3, LDHA, PCK2, DLD, ALDH9A1, PANK1, ENO2, DLAT, PDHB, ENO1, BPGM

Column: mmc1.pdf-2-PVRL2
Genes (56): KDELR3, COLQ, LAD1, CCDC184, CHCHD10, PLXNB2, ALDOC, C1QTNF12, MCAM, VILL, LMNA, CDKN1A, PSD2, TNNI1, MLKL, NOTCH3, JDP2, TMEM205, ASNS, ARMCX6, TRPM1, ESPN, PSRC1, POMGNT2, TUBA8, TG, RAB11FIP5, FNDC3B, COX6A2, SLC52A3, ABCB9, SAMD3, CLDN10, DAPK1, SLC27A3, IGSF23, SLC35D3, PHLDA3, GARIN3, SERPINE2, PYGL, LCN6, COX6B2, TGM2, ECM1, SH3GL3, TNNT2, RSAD2, AJUBA, SLC1A4, AIG1, G0S2, PNCK, EOMES, PFKFB4, GUCA1A

Column: mmc1.pdf-2-MGMT
Genes (49): HEMK1, SRSF12, TNP2, AK1, DCXR, SLC7A4, ANKRD33B, C5AR2, PLK2, CENPV, PPCDC, PRPF40B, PYGM, TNFRSF9, REM2, GTSE1, HINT3, MZB1, SEZ6L2, ABHD4, MYL10, LETM2, KLF10, CBARP, CD46, BMP7, GZMB, SELENON, GPR179, ERMN, GCFC2, LDAF1, POLK, MAMSTR, IER3, INKA1, CRYGN, ZIK1, TMEM59L, S100A11, FNDC5, CENPE, RTN4RL1, RASA4, GADD45G, TMEM108, CHST15, SESN2, OAS2
